Source: Rummagene, which extracts columns of genes from supplementary tables. Genes are given as human symbols even where the study used another organism, and not in the table's order.

Genes (105): PHF6 SAMD9L RAD51 SETBP1 MYD88 PRPF8 KIT ATRX ATM NPM1 PRF1 STAT3 RAD50 VHL U2AF2 U2AF1 BRAF WASF3 DNAJC21 SMC1A CSF3R CBL KMT2D IDH2 SRSF2 SAMD9 HAX1 SH2B3 NRAS BCORL1 RAD51D CHEK2 CALR PIGT SETD2 SRP72 SUZ12 RTEL1 NHP2 PTK2 KRAS JAK3 GIGYF1 RET CDH1 JAK2 GATA2 KDR PTEN TET2 RIT1 ETNK1 RUNX1 POT1 PTPN11 EP300 CBLC NFE2 RAD21 TERT APC ZRSR2 FAT4 KDM6A CUX1 DNMT3A RUNX1T1 IRF1 CSF1R ATR WAS PMS2 CSNK1A1 MLH1 GFI1B GNAS DDX41 PDGFRA STAT5B MPL BCOR SF3B1 CEBPA BCAS1 FLT3 STK4 WT1 NBN FBXW7 NF1 EZH2 JARID2 MUTYH LUC7L2 IKZF1 SMC3 ETV6 BRCC3 KDM6B NOTCH1 MFSD11 IDH1 TP53 ASXL1 STAG2
Column: mmc3.xlsx-Suppl_Table_3-Unnamed_2

Genes (126): NDFIP1 NDUFA2 YIPF5 HMGXB3 PPP2CA SAR1B UBE2B ACSL6 HBEGF C5orf24 TNIP1 RPS14 ETF1 MATR3 VDAC1 MACROH2A1 SLC22A4 FAM53C RELL2 HINT1 DIAPH1 IRF1 PFDN1 AFAP1L1 JAKMIP2 CD74 DPYSL3 CTNNA1 GNPDA1 IK GPX3 RAPGEF6 HSPA9 TCF7 LYRM7 CCDC69 G3BP1 PCDH12 PPP2R2B GRPEL2 ANKHD1 LARS1 HNRNPA0 STING1 DNAJC18 BRD8 CAMK2A CD14 ABLIM3 KLHL3 NDST1 ARHGEF37 SLC35A4 CDC42SE2 SPARC CDC23 CXXC5 ARSI ZCCHC10 PAIP2 SRA1 SLC26A2 GM2A CDC25C SEC24A FAM13B KIF3A SIL1 FCHSD1 PCBD2 KIF20A SKP1 RNF14 JADE2 TGFBI MZB1 KDM3B EGR1 CSF1R SH3TC2 SMAD5 CYSTM1 ZNF300 TIGD6 PCYOX1L UBE2D2 XTBD1 FBXO38 HSPA4 AFF4 PRELID2 TXNDC15 PCDH1 TAF7 ADRB2 WDR55 CAMLG NR3C1 CSNK1A1 TMCO6 PCDHGB2 SLC36A1 UQCRQ PPARGC1B ARHGAP26 HARS1 HDAC3 ARAP3 ATOX1 ANXA6 TCERG1 RBM27 SMIM3 APBB3 ZMAT2 C5orf15 RAD50 HARS2 DDX46 RBM22 FNIP1 PURA DCTN4 PDGFRB TCOF1 SLC22A5
Column: mmc3.xlsx-Suppl_Table_4-Supplementary_Table_4_Regression_coefficient_estimatess_for_all_genes_n_128

Genes (16): ATR CALR BCAS1 BRCA1 ABL1 CBL BRCA2 ATRX ATM BARD1 CBLB ADCY3 BRAF APC BCORL1 BRCC3
Column: mmc2.docx-3-Table_S2_Panel_of_genes_analyzed

Genes (21): CDAN1 CEBPA CHEK2 CDH1 DCLRE1C CSF2RA DDX41 CFTR CSF2RB CD40LG CSNK1A1 CTCF CDK4 CDC25B CDKN2A DNAJC21 CBLC CSF1R CUX1 CSF3R DKC1
Column: mmc2.docx-3-Table_S2_Panel_of_genes_analyzed_1

Genes (21): FANCI FH FANCG ETV6 FANCA EP300 EED FBXW7 FANCD2 DNMT3A FANCC FANCE FANCF ELANE FANCB FLT3 FANCM ETNK1 FAT4 FANCL EZH2
Column: mmc2.docx-3-Table_S2_Panel_of_genes_analyzed_2

Genes (21): GALNT12 IKZF1 JAK2 IRF1 GNAS GATA1 IDH1 GFI1 GNAQ GFI1B GAR1 HOXB13 G3BP1 GIGYF1 IDH2 GATA2 HAX1 G6PC3 IDH3A HRAS GNA11
Column: mmc2.docx-3-Table_S2_Panel_of_genes_analyzed_3

Genes (21): KRAS JAK3 MUTYH MLH1 MYD88 NFE2 KIT JARID2 MSH6 KLF1 KDM6B KDR KMT2D NF1 LUC7L2 NBN MRE11 KDM6A MFSD11 MPL MSH2
Column: mmc2.docx-3-Table_S2_Panel_of_genes_analyzed_4

Genes (21): PIGA PTPN11 PTK2 PALB2 PRPF8 PHF6 NRAS PCLO PIGT PMS2 POT1 NHP2 NOP10 PDGFRA PRSS1 NOTCH1 PTEN PRF1 NPM1 PLA2G4C NRP1
Column: mmc2.docx-3-Table_S2_Panel_of_genes_analyzed_5

Genes (21): RAD51C RUNX1T1 RPS10 RET RPS26 RTEL1 RPL5 SAMD9 RPS19 RPL35A RAB12 RAD51D RPS17 RPS24 RAD50 RUNX1 RAD51 RPL11 RAD21 RIT1 RPL26
Column: mmc2.docx-3-Table_S2_Panel_of_genes_analyzed_6

Genes (20): SRSF2 SAMD9L SRP72 SH2B3 SF3B1 STAG2 TERT STAT3 STAT5B STK4 SETBP1 TINF2 TET2 SETD2 SMC3 SUZ12 SMC1A SBDS SMAD4 STK11
Column: mmc2.docx-3-Table_S2_Panel_of_genes_analyzed_7

Genes (13): WRAP53 WASF3 XRCC2 ZRSR2 VHL U2AF2 XRCC3 U2AF1 WAS WT1 WASF2 VPS45 TP53
Column: mmc2.docx-3-Table_S2_Panel_of_genes_analyzed_8

Genes (9): U2AF1 TET2 TP53 JAK2 SRSF2 ASXL1 RUNX1 SF3B1 DNMT3A
Column: mmc2.docx-5-Cluster_1_vs

Paper: PMC9130225
